Paper: PMC6796454 (part 1 of 2)
Source: Rummagene, which extracts columns of genes from supplementary tables. Genes are given as human symbols even where the study used another organism, and not in the table's order.

Column: 40478_2019_819_MOESM5_ESM.xlsx-Gene_lists_used_for_GO-Unnamed_1
Caption: all detected genes is similar to the one obtained previously by analyzing the top **5**  Additional file 5: GO analysis of genes describing the seven clusters identified upon grouping analysis using standardized data
Genes (206): CRYAA, PCDHGA3, SLC25A41, KCNK3, AWAT1, GABRP, CHRFAM7A, SLC46A2, CHI3L2, SLC3A1, C8orf76, SOD2, LGALS9, RPS19, IGFN1, FEZF2, RPS28, S100A11, CEBPB, SLC10A6, RPS21, TBR1, SEM1, CD74, LTF, SIX5, TUBA1A, ROPN1, CSRNP1, HNRNPU, NTNG1, HUS1B, DZIP1, LSP1, HLA-DRA, CBX8, RPL41, CFB, NUGGC, MDK, IL15RA, FOXE1, ABI3, FIGNL2, IGFBP7, SPOCK2, MATCAP1, HLA-B, RGS2, AP1S3, CRIP1, MAP4K3, RPLP2, SERPING1, ZFP42, YAP1, MYL6, PDE6H, DKK1, PLEK, SLFNL1, TCIM, PCSK6, CFI, GNG5, DPYD, CCBE1, ING5, FAM133A, NUTM2D, RTN4, ANKRD10, TECRL, IFITM3, MCL1, IGSF9B, VIL1, TCF7, IMPG1, TRIM69, ELL2, BTBD19, RUNX1, UBD, TTC39B, GPR15LG, OTUD4, IFITM2, CCL18, ARID5B, TMSB10, CPZ, LACC1, RRAD, SIAH3, C6orf58, COX6B2, RNF125, RPS25, MVP, ZNF784, SPATA13, RABL6, FBXO32, GBP2, TPT1, CRYAB, NR1I2, ZBTB22, KLF6, ACTR3C, SYNE1, EPB41L3, FTH1, N4BP2L2, IER5L, AVIL, CHIA, CD44, ITM2B, PODN, ECPAS, TRIB1, B2M, SYCE1L, NOS1AP, MPEG1, VMP1, EEF1A1, TTC21B, B3GALT5, OR51B4, PDGFRB, ITGA11, TUBA3E, ABCC3, BLID, GADD45A, DYNLT4, F13A1, DEPP1, IL1RAP, PHF21B, BMPER, SMCO1, PCP2, CIITA, COL8A2, ENPP2, RPLP1, FTL, ATP6V0C, CILP2, MC3R, MNT, C1R, RPS27, MICAL3, SLC2A2, SERF2, CCN4, UBC, BTG2, ATF3, ZFP36, RPS15, GLRX, HSPA12B, CHI3L1, IL18BP, JUND, CYP2E1, TNFRSF25, RPL34, COL1A2, RPL30, TMEM132E, NNMT, TAGLN2, ABCG4, EFEMP1, DIP2A, TAFA1, LRP2, ABCA6, PTMA, PMAIP1, SPATA46, DBH, VTN, VIM, SLC25A37, KLF5, RPS14, MUC21, TMPRSS7, CD63, RAB11FIP1, EGR1, HLA-DRB5, TPST1, HOXC11, UGT2B4, EDIL3, TRIO, OVCH1

Column: 40478_2019_819_MOESM5_ESM.xlsx-Gene_lists_used_for_GO-Unnamed_2
Genes (1655): MAP3K5, NTM, NGRN, ABHD15, LRRC26, ATP2B2, ITIH5, ALOX12B, TESK2, MPPED2, TCEA2, NXPH3, RAB11B, FGF11, VCAN, RFX4, ERBB2, SATB1, EGFR, ABCC9, SEZ6, ANO5, PCDH18, ZNF429, KIF6, CFAP107, EPHA8, CACNG7, SCN1A, KBTBD7, ARPP21, RHOA, H3-3B, IL9, ALB, BAZ2B, CSMD1, PCDH7, IL17D, GPR75, CYFIP2, ACOT6, C17orf100, B3GAT2, C1QTNF1, SMOX, APOD, G6PC3, FAM169A, ORAI3, TAOK3, AGPAT3, BTBD17, FCGRT, SMARCE1, NCALD, C10orf95, POLR2G, PPAT, GPR68, CD81, CAB39L, SPATA6, TUBB4A, UPK3A, CA8, SH2D7, AKT3, PPP1R1A, ARMH1, MYOZ3, MPDZ, STMN1, TSPAN7, APMAP, IL17RD, SPI1, PEG3, SEC62, TMEM59L, GLDC, ZDHHC22, WFDC2, TBCK, CD38, ARL6IP1, KCNIP1, ST6GAL2, ECH1, TNRC6C, APBB2, KCTD1, WWOX, DEFB109B, RRH, NPL, NSG2, PKP1, FCHSD2, MAGEF1, USP54, NSD3, CELSR2, EZH1, PHB1, SYPL2, OR7A5, RNPC3, GUF1, THAP5, CMTM5, LRP4, PXMP2, PRDX3, PPP1R42, FGFR3, HSD17B6, PTPRZ1, STARD7, PHLPP1, DMD, PAIP2, ARSG, SET, AIF1L, MYADML2, HSBP1, ANKRD6, NT5DC1, PLXNB3, GCSH, SOX3, PBXIP1, ZNF680, BMERB1, SYT9, SLC8A1, DACT3, FMO2, IFIH1, ATXN10, AASS, CYP11A1, RASSF4, ID2, YLPM1, GPM6A, LRRC25, IRAG2, SERF1A, CBR1, SOX2, TRIM22, ASXL3, GRAMD2A, MEGF9, GPR137B, SORBS1, ZSCAN5B, PRSS50, BCL2, TRIM9, FSTL4, LITAF, AKAP10, F2RL1, CD9, LRTM1, DDIT4L, KAT2A, MYO16, ZNF835, MRFAP1, CRACD, PHYHIPL, DIPK1B, ARHGAP24, TFCP2L1, USP6, GSTM1, ANKUB1, BCKDHB, CIRBP, TXNDC16, MYO5C, AMOT, BAIAP3, RALGAPA1, GSTM5, HLTF, ETFA, HIP1R, KIAA1958, PIK3IP1, DAZAP2, CKB, MAGI1, SEMA4B, CRIP3, WASF3, SPAG9, BRF1, PRDX1, LRRC17, NF1, NLGN2, LAMTOR1, NEB, MACIR, NDFIP1, SMAD1, CALM2, OMG, ADD3, PDCL, CD101, SOX8, YWHAE, FGF1, FTCDNL1, GAS6, HDAC11, KCNN3, PRR18, FAM181B, PON2, MAP4, ZHX1, HSPA2, NDST3, TNR, HR, KIAA1210, CFL1, PCDH10, TM4SF19, LRRC3, ZMYND8, ALDH1L1, LRRC34, SPHK2, SMAP1, OLFM2, SCD5, DLG4, PCMTD2, PCSK1N, ADAM22, KLHL5, SASH1, LRRC8D, SRGAP3, INCA1, DTX4, SKP2, ABHD4, MRPS25, ZBTB47, ABAT, DGCR6, TSPAN3, SLC35B4, SLC39A2, C5orf47, HIF3A, TJP1, TMEM14A, SCN2B, KCNE1, WIPF2, MITF, EDNRB, CDC42EP4, SPICE1, IFI44L, CYP27A1, ITM2C, STOX1, EFHD1, ATP9A, PUF60, HOXA7, PTPRT, RNF141, LIFR, TOP2B, GPM6B, TPCN1, TANGO2, SIRPA, MEGF10, CDK2AP1, KLF9, TGIF2, PCDHB3, STARD10, DECR1, GASK1A, SH3BGRL, TNFRSF10C, ASRGL1, APPBP2, FAM222A, NDUFA5, GPAT2, CASKIN1, SESN1, IGFLR1, HMGN5, SLITRK2, GLCCI1, PPIF, MED12L, MOBP, IVD, ID3, NLGN3, SLC16A11, CCDC184, OGFRL1, SNX5, COX6A1, ZDHHC21, RGMA, TP53BP2, ACO1, OLFM4, MED13L, KLHDC1, CD200, PPM1K, EPN2, ANXA6, SCAPER, SPEN, FADS1, RGS11, CIPC, RDH11, SEMA3B, CYP46A1, MSTN, IFIT2, KCNC4, MTAP, REX1BD, SERINC1, ASPG, GPATCH8, CHD6, RASSF10, TMEM80, BCR, PSMC5, SPATA22, PSAP, PDHB, ACY1, KCNIP3, CLUH, HIPK2, SYCP3, FOXO1, SLC7A7, PRPSAP2, DHRS4, PRKCA, ALDH2, PGM5, NRXN2, ATP5F1A, CDIP1, PABPC5, TOM1L2, GCDH, ETV2, CLASP2, HSP90AA1, GJC1, SRRM4, SGK3, PPP3CA, ANK2, PDE9A, ADAMTS6, NFIB, SUPT4H1, SLC24A4, PON3, PRDM16, MYOM1, DDAH1, MMS22L, GAB1, TUBG2, ABHD14A, SAMD9L, PACSIN3, PTCH2, SOX21, GABARAPL2, TIMMDC1, PHKG1, P2RY1, MGARP, PSIP1, NCAN, GOLM2, LLGL2, DHRS7B, ACSS1, DRC11, TRIM65, NCAM1, DAG1, INAVA, LPIN2, PRMT3, ZC2HC1C, SLC25A23, PAICS, SC5D, PRDM7, PLCD3, GAS2L1, DTX1, AUTS2, PFKM, RGCC, SFTPD, ENTREP1, BBOX1, ARMC2, ARL3, SOX4, SLC25A11, PRCP, DBI, CNN3, REEP6, DYNLRB2, LHFPL4, DNER, PSPH, GATM, TG, HES5, KHK, MPL, VWA3B, KAT7, SOX15, PIPOX, CNNM2, VEZF1, PCDHGA11, GC, N4BP2L1, CRIPT, SLC25A5, HGFAC, HELB, ALDH6A1, DLG2, ABHD3, ATP2B4, HPR, ACBD7, DNAAF19, MAPK4, TOX3, CSPG5, CTSO, PARD3B, PDK4, DOCK4, MEI1, SLC25A42, DPP10, WDR47, ALCAM, ARHGEF6, NPDC1, BACH2, MAP6D1, BLCAP, TMED10, OLFM1, RALGPS1, ZFY, ASB16, PMP22, CALM1, TMPRSS5, MBNL2, SLC25A53, ERI2, TMEM176A, PCDHA5, FOXN3, SBK1, FIBIN, LAPTM4A, S100G, PRKD1, GADD45B, HNRNPK, H2BC13, RND2, MED11, TMEM102, PNISR, TMEM14C, NDUFC2-KCTD14, DRC2, MBP, SFTPB, PEX11G, KRABD2, OXR1, TMT1A, ITPK1, ADCYAP1R1, MAPK8IP1, FUT9, THAP9, NEO1, DFFA, ANKRD46, NRG3, FAM178B, SPTBN1, DAGLA, FADS2, ALDH4A1, COL11A1, APOE, RIN2, GPR34, TSHR, TBC1D28, TMEM255A, PPP1R1C, SLC6A1, MX1, THTPA, ZMAT1, EPHB3, SOX6, PAG1, PAIP2B, SPECC1, FMN2, BDH1, AIFM3, NME8, USP2, UBB, AK1, FAM107A, QNG1, WNT7B, ATRAID, GIT1, MRPS28, ZNF385A, ANGPT1, HERC6, STK17B, MTM1, ERBB4, XPR1, GREB1, ACOT1, BBOF1, GABBR1, TBX3, TRAF4, MTSS1, TSPAN12, THBS4, TLCD1, CBX5, SLC25A48, FASN, VCP, FAT1, LRRC58, DLL1, ACSL6, RTN3, SLC38A3, PLEC, ATXN1, DNAAF9, H3-3A, IRAG1, VWA1, KLF12, KIF2A, RAVER2, HNMT, MYBPC1, PRPF8, NRG2, ADHFE1, TRPV4, EPHX2, TXNIP, AK9, CXXC4, TTPA, SPTAN1, ZNF763, TMPRSS6, GPR37L1, PNMA8B, ASPH, MSI2, CPLANE1, ZNF232, SLC5A12, ITGB8, MYOZ1, TNFSF13B, THRA, ZBTB33, CST3, FEZ1, LHPP, MAGED1, ADAR, C14orf132, NT5M, ST8SIA1, FNBP1L, TRAPPC6A, LRRC8A, VIPR2, KLF15, STMN4, SNN, S100B, TMC6, FAHD2A, SORCS3, CMTM2, KAT2B, DCAKD, GOLGB1, SLC47A2, SYT14, PRDX2, MRPS26, ALDH7A1, PIKFYVE, PGAM2, NDNF, FLRT2, H4C3, GPT2, ACBD4, ACTG1, SKP1, IQSEC1, PRXL2B, FAM120C, MIF4GD, ABCA7, MYOM2, MASP1, RAMP2, KCND2, GLYATL2, TRPV6, NUFIP2, DHRS4L2, GRAMD2B, LHX2, ECHDC2, MCCC2, MARCKSL1, PCDHGC3, IGFL4, TTYH2, SERPINE2, KREMEN2, FAM217B, FXYD6, HMX1, SLC22A17, CFAP263, HIGD1A, PLAAT1, PTGR2, GOLGA7, TPH1, SMIM20, DPP6, CLDN5, ASTN2, C1QBP, SDCCAG8, GJA3, TMEM9B, RXRA, CFAP276, FAIM2, PIK3R4, LDHB, TSPAN5, DMTN, ACYP2, STYK1, TSC22D4, MLC1, TFRC, NATD1, FAHD2B, HSPA1B, PIK3R1, SAR1B, FOXO3B, OR7C1, RASL10B, MYCN, ASMTL, GPHN, ACSF2, IDH2, DGKG, GPR156, ATP6V0E2, IL17RB, TRIM5, RASD1, ANTKMT, CDH20, SLC14A1, MTTP, CASK, MZT2B, EIF2AK1, EVI2A, GAMT, TMEM144, RIGI, SCRG1, HLA-E, PFN2, ABCA8, TOB1, CCDC57, TCTN1, CNIH2, SULT1A1, CNTD1, DNAAF3, RIPOR2, DST, DBX2, RBM41, RANBP3L, ATRX, IFI27L1, IFI35, PEBP1, SLC43A2, RSPH4A, VXN, SCUBE2, ZNF521, JAKMIP2, CRB1, DHX8, KIDINS220, MARCKS, LRRC23, HES6, C16orf96, RNF112, OAS2, ITGB4, NHSL1, PSME3, SFT2D1, DNPH1, GNPTG, GFAP, EHD3, C12orf76, TANC2, CCDC163, ATP1B2, ANGPTL1, CBFA2T2, RETSAT, TMEM18, ZNF423, ARHGAP32, BPTF, RHPN1, HMG20A, CDC14C, FAM221B, LAP3, MAGED4B, ZBTB20, GATA4, GABRB1, WDR93, SLC22A3, CHDH, SAMHD1, GSX2, SPIN2A, CLEC18A, WSCD1, LPL, LYRM7, RBL2, OSBPL11, ARAP2, HEXIM1, CXXC5, PDE3A, SOX5, SOX9, PARP1, EPB41L1, WASL, PPARGC1A, SIRT2, FOXO3, NXT2, QKI, PCDHA6, UGT8, MYH10, PCDH9, FAM167A, TMEM191C, GSTA4, TLR4, USH1C, ZNF275, BCAN, DDTL, AK7, ICA1L, EFCAB7, FXYD7, SLC46A1, PIF1, GPRC5B, RABL2B, FHIP1A, FRY, CERS1, SREBF1, WDR48, SPARCL1, SLC30A10, APBA2, TTC19, LGALS3BP, PCYT1B, ALDH9A1, SPATA20, FOS, ENHO, OLIG1, LUZP2, ARHGEF26, NDRG2, DAAM2, CDC14B, TMEM231, CLXN, C3orf70, SLC39A11, FBXL22, NSMF, TXNRD3, MYO18A, PRR5, GTF2F2, NBEA, EPHA3, AHDC1, SHD, KIAA1755, CLNS1A, ZBTB32, CADM2, PFKFB2, RNF170, MORN5, ABCD2, GHR, H3-5, ACOX1, GLUD1, SPX, ZFPM2, LRRTM2, MYH14, TADA2A, ZFYVE21, NOTCH1, GDI1, CBY3, TRPV2, NPHS2, PI16, PLSCR4, BMP7, KIF21B, FAM229B, CCDC85C, FDXR, CDO1, ABHD10, SLITRK3, PLTP, NOL4L, GALT, GABARAP, SCGB1D2, IGSF21, LDHC, FIG4, FBXL5, FREM1, C18orf32, SHISA7, HOXA1, ACOT11, NCKAP5, CNTFR, CTDSPL, TTBK2, MIPOL1, NLRP7, TUB, GALNT3, HYDIN, F7, MT1M, CNTN1, PNPO, FNBP1, PAQR4, AK8, CTNND2, ZCCHC18, QPRT, RESF1, MAP7, NDUFB1, ZHX3, HMGN2, ADCY2, MT3, GALK1, RAB5C, HEPACAM, LRATD2, CDHR1, SSPN, SLIT1, PRKACB, RCBTB2, CHRNB1, AGGF1, PIGY, HAAO, MED29, UBQLN4, STK33, ATG4C, ADRB2, NDRG4, ADCK2, KLHL25, C2orf72, TNIK, VSIR, PIGS, SNTB1, CCDC152, CFAP126, SDC3, SLC44A2, PPP1R1B, PCDHGA2, LSAMP, SLC11A1, VWA2, GRIA2, PRSS54, NEU4, IGSF3, CACHD1, DAPK1, CADPS2, ALDOC, LIX1, ZNF302, HSPA8, EXOC4, MOCS2, LRIG1, SNTA1, ADCK1, MAGED2, SERPINB13, RAMP3, PEMT, EPOR, MINK1, PPFIA2, NEDD8, GPR65, ARHGAP31, FAXDC2, VSIG10, MFSD2B, SEMA6A, TCF4, HSD17B4, ABCA2, TRIM2, TEF, PYCR2, NDUFV1, STARD4, BBS2, NTRK2, ITGA6, ANKFN1, RYR1, LPAR6, LYNX1, FLRT1, SUOX, TSPAN33, HIP1, ARL6IP6, ACSBG1, MAP2, RHOBTB3, CPE, RGS12, LGR6, MYL4, TST, KCNN2, AKAP19, LRRN1, GJA5, LUC7L3, POMGNT2, LAPTM4B, AHCYL2, U2SURP, PLIN1, FNDC11, SERTAD4, TCF7L1, E2F1, PLEKHB1, PZP, F8, DDIT4, SLC7A11, ADAMTSL2, CASKIN2, ARMC3, HSD17B8, MRO, TALDO1, TMEM125, POU6F2, CNPY4, ATP8A1, WIPI2, ANXA5, RGS9, GRAMD1C, GOLM1, CLIP3, RCN2, GPR37, NPAS4, JAKMIP1, ALAD, SARM1, RAPGEF3, CELA3A, LGI4, CLU, DCUN1D1, NCOR1, SLC9B1, ADCY8, CHN1, NEK1, ITGA2B, IFIT3, RFC1, RPRM, SMPD3, LMO3, PCYT2, SLCO1C1, SRR, MYBBP1A, A2ML1, AK3, ALG6, CLCN4, UNG, TRIL, ULK2, ETV1, WDR59, FAM184A, C6orf118, ASCL1, NCAM2, CRIP2, SEPHS2, SCG3, FXYD1, KLHL31, SERINC5, KCND1, SLC18B1, GASK1B, PDZD4, BDH2, SLC6A9, RALGDS, TRMT10B, TTYH1, CMBL, ATP5F1B, METRN, ASTN1, PRKX, DCXR, TMEM192, PTPRN2, TCF12, NRXN1, CPEB4, CD3G, KIF21A, SCN3A, DRD2, HAPLN1, ELN, RGN, S1PR1, CAMK4, GTF2I, SLC24A3, GDA, TMEM191B, CRYL1, KLRC3, ARNT2, ZSCAN4, GAS2L2, WBP1, SMIM24, WDR72, SRGAP1, LRRN3, LMOD1, MEGF11, CHD9, ITPKB, ROBO2, DLEC1, SYCP2, ZNF652, NR1H4, PACRG, SPOP, HORMAD1, ROBO3, TAS2R31, ADD1, ABCA5, ERH, HOGA1, ELMO1, B3GALT2, TMEM170B, FRAT1, SLCO5A1, RAB6A, MMP28, GJA1, AQP1, WBP2, PJA1, SORL1, CCDC144A, ACSL5, RBM43, GSTM2, NRDE2, CHST9, NDUFC2, ENDOG, LHFPL6, PRDM11, SLC49A4, CSRP1, F11R, LIMCH1, MYORG, CNMD, IGDCC4, BMPR1B, CHRDL1, AQP4, WNT7A, BRD3OS, SWSAP1, TSEN54, ACAA2, DGKB, MAGI2, DGLUCY, TMEM132D, LRCH2, RNF103-CHMP3, NKAIN3, PRSS33, METTL23, GPR162, LDLRAD4, DIPK1A, FAM120AOS, USP46, POU2AF3, SPCS2, ADH5, SPAG16, VAMP2, LYRM9, CEACAM18, BANK1, HTRA1, PCDH15, FAM171A2, ORMDL3, GSTP1, APC2, STMP1, CDS2, ACACB, PDGFRA, HSDL2, JHY, ATP13A5, TRPV3, TJP2, METTL9, EMID1, PEX12, AHCYL1, FBXO2, ANKFY1, BEX1, CHST1, TM7SF2, CHADL, IDH1, NIPSNAP2, CTSF, TF, ENDOU, KCNJ16, PLXNB1, MTMR9, ABCA10, TGFB2, ATP13A4, OGDH, SHC4, HSD17B12, SLC20A2, ERI3, SALL2, TNS3, ABCD3, WSB1, DYNC2H1, IGSF11, PINK1, H4C12, PELI2, CAMKMT, PREX1, PLP1, FBXO36, SLC6A11, MVB12B, GJB7, HEG1, CCDC74B, CCNE2, LRRTM1, FUT8, RPA1, NUDT11, PAQR6, PEA15, LMF1, SH3GL3, CD4, CACNG6, SRI, BRAT1, SLC3A2, NPAS3, SORCS2, DLL3, SCPEP1, BCHE, PBX1, ANTXR1, SLC47A1, PLIN5, PCCB, PIEZO2, RNF13, SCLT1, CHCHD2, DEGS2, PTGFRN, STON2, IL11RA, RHEB, TMEM252, SUB1, KLRC2, REV3L, SMO, ITGAE, MYO10, TICAM2, GPSM2, NEGR1, PPP2R2B, CIMAP3, CMTM4, TRMT9B, MATR3, CDH10, RNF167, LIN28B, MANBA, ARHGEF11, HSD17B14, GSTZ1, TMX1, WDR49, IL13, FBXL16, ZNF664, PDGFA, IQUB, KANSL1, GFOD1, AKAP1, PRR27, GRIK1, TMEM42, PALS1, LPAR4, FBXO40, SLC1A3, PNCK, SLC1A2, SLC15A2, PDCD6, CNP, FOXR1, COPZ2, TREX1, RAB7A, GOLIM4, PGM1, CHST6, SOX13, FGFR2, AMZ2, ALDH1A1, TP53INP1, ATP6AP2, MTSS2, NKTR, AGT, DDB1, HOXB5, FMNL2, TSPAN11, NDUFB5, SCRN2, SUMO2, RAMP1, RNF180, MTUS1, MED24, OPALIN, SYT11, PMP2, PXMP4, PDZRN3, CPLX1, DHRS7, BRD3, C19orf25, TRPS1, ARL5A, PHGDH, CFAP418, IGSF5, SUMF2, KCNJ10, SEMA5B, DCLK2, ADRB1, PSD2, CLDND1, GLUD2, IFI27L2, COL28A1, SLITRK4, MERTK, NFIA, RYR3, STH, C11orf71, GSTM3, DYNC1LI2, SKIDA1, SPMIP6, MAPT, BEX4, PTPRD, VWA3A, RHBDD2, HSPA1L, CORIN, ACVRL1, RFTN2, RASL12, F2R, PLXNC1, SULT1C4, CPNE5, SRP9, PHYHD1, KLHL32, EXTL1, ATPAF2, MAP6, B4GALNT4, OLIG2, NNT, EGF, F3, MOXD1, CDH1, ELP5, ZNF497, ESX1, TLE5, RNF213, ZFAND5, XYLT2, MED13, WFS1, DNM3, ZNF853, GRIK4, C6orf89, MXD4, GYPE, NR4A1, GIMAP2, APPL2, NDRG3, SAT2, PAQR8, LYVE1, CAMK2G, FOXO4, TPPP3, FHL1, AMZ1, YPEL3, CELF6, MID1IP1, FAT3, FXYD3, ZMAT3, EPHX4, INTS2, APC, FGD4, BBS1, HOPX, CMA1, ENTPD2, TSC22D1, COX11, JMY, LLGL1, FRMPD2, RAB4A, ANKRD40, SPON1, CYP4F3, KBTBD11, EFS, ATP1A2, HADH, MAST4, TFDP2, CALCOCO1, NDST1, DRC9, TAFA5, MN1, RABAC1, MOB3B, ZSWIM7, ZNF792, C11orf87, CRISPLD1, PHACTR3, LANCL2, NINL, RGS16, SPAG8, TMEM176B, WDR64, SLC7A3, TMEM218, RGS7, DDR1, RAB36, GMPR, SYT17, STUB1, SNX3, GPD1, MFF, IGDCC3, FUT5, WDR6, WNK2, PIK3C2A, EVI5, TMEM129, EAF2, C17orf75, CR2, CCDC169-SOHLH2, MLF1, PITPNC1, CCDC47, C1orf198, ZNF292, NREP, RSAD2, GALC, TASOR, TIMP2, SHISA4, PYGM, GRIN2C, EMILIN3, MEST, PRODH, TMEM229A, ARHGEF4, FIS1, LINGO1, NUDT2, RIMKLB, HESX1, BEX2, RAC3, ACAP2, SNX18, GRHPR, VASH1, RND1, CDCA7L, FABP5, RHBDL3, PAX6, LRP1, RNF150, CYP2F1, PSAT1, MT1E, RAB31, CCDC190, CDKN1B, ABCA9, TUBB2B, GSDMD, COX4I1, EZR, TUBA1A, HMGCS1, CNBP, SLC16A9, FAM171A1, NRARP, PDK2, CAPN11, AKR7A2, LANCL1, ALDH5A1, TSPAN6, SLC22A8, GKAP1, PRXL2A, SDK2, RUNDC3A, CACNG1, SCHIP1, CA2, TNFSF12, TMBIM6, PRKAG2, ATP1A4, NDP, SLC48A1, HPCAL4, CEP78, RARRES2, LFNG, ALDH3A2

Column: 40478_2019_819_MOESM5_ESM.xlsx-Gene_lists_used_for_GO-Unnamed_3
Genes (1965): FGFR1OP2, LRP12, TPM2, THG1L, RBM39, STIP1, MANBA, PDZD8, FANCE, RPL36A-HNRNPH2, MARK2, LIF, FAM114A1, RUNX1, NIPAL1, MPP4, CREB3L4, SDE2, CCL22, CXCL8, SPOPL, EDAR, CCT8, SRF, BTG3, MAP3K20, FN1, UGT2B4, KHDRBS3, YWHAZ, BRMS1, ABCA1, ZNF333, F5, UGDH, KIAA1191, NOTCH3, PPTC7, HMGA2, NEK7, PCK2, AFF3, CD164, SYTL2, ARHGEF37, SLC29A1, RTN2, UCHL1, SYNGR3, WDR82, SFXN3, ENG, ITGB1, NR2F6, RAET1L, CAP1, RSL1D1, YTHDC1, AKAP12, PRSS37, ZNF829, MRPL51, VPS26C, ATP13A3, ATP6V1E1, SPHK1, SERF2, NECTIN3, HGS, UAP1L1, TMEM60, CRTC2, NIBAN1, NPHP3, HYPK, PABPC1, CYP19A1, EML2, LARP1B, IL18R1, RRAGB, RPS19, ARPC2, TNFRSF10D, VCPKMT, CYBB, CDK13, RNF149, S100A11, PURB, CEBPG, TUSC2, NCOA6, TBC1D9B, RARA, ADCY8, FAM162A, FUT6, SPDYE1, PTBP1, SPTY2D1, RPL13, UTP3, TRIM56, RPS14, WAC, IQGAP1, TPD52L2, EIF3H, VEGFA, RNF114, PFDN2, FASN, BEX2, IRAK2, PKD1, ARRDC2, PSMA6, MAL, FOXS1, NLRC4, RABGGTB, CCDC12, FAM219A, UBA52, FNIP1, BTG1, SRRM5, ZFX, PTPRU, KDM5D, ZNG1A, PPP2R5B, TIMM9, CRTAC1, SLC5A3, PTPRM, CIZ1, TXLNG, GPN1, ITM2C, TAGLN2, SLC2A1, ZNF12, LARP1, DORIP1, ANKRD33B, PDZD9, RMC1, BCL2L1, MRPS24, BICDL2, CD163L1, EGLN3, MKNK2, RNF214, HSF4, TRPM5, TIMM8A, FASTKD2, F11, CNPY1, TERF2IP, PFKP, THAP6, TRIM4, ZNF836, CDIN1, ZNF165, CCDC86, PTK6, PRSS12, FAHD1, ITGA5, MYNN, CREB3, AAR2, COL27A1, MXD1, BRMS1L, ATG10, KISS1R, DARS1, STX11, UQCRB, CRYGD, RDH16, TNNI3K, KLC2, CDAN1, ZYX, DRD2, CKS2, PNLDC1, ZNF140, PTPN12, PTGES3, PFDN4, GRK3, CLIC2, BRI3, CDKN2D, NPM1, MMP19, CNBP, TMBIM1, NGLY1, NUPR1, PHF13, RPL27A, GTPBP4, SACS, DYRK3, PRKCD, TUT7, SLC22A14, CEP76, CUL4A, MOGAT2, IST1, SLC36A2, KLF5, ANXA3, CCDC107, ARID3C, PLD6, LAMB1, FAM180A, ORMDL2, NHSL3, RPS3A, MICU1, SERINC3, VKORC1, ITCH, EEF2, POLR2D, AFAP1L1, DHPS, GYS1, PTBP3, EAPP, EIF3L, SPINDOC, UBE2D3, MAML3, RCL1, ALLC, M6PR, KXD1, PIM1, POLR1H, ILK, LACTB, RUSF1, MTRF1, PRKCH, RPL14, PPFIBP2, TTR, RPS27L, CDC42, SNRPA1, SUSD1, CDV3, PPDPF, CAMK2B, HPRT1, SMIM3, NIFK, ABTB2, PDE1B, DUOX2, ELP2, OSGIN1, PRKCSH, RPL32, HILPDA, NUDC, PITX1, ULBP2, REXO1, SERTAD3, LMAN1, ANO7, CHD1L, RRAGD, CLEC4A, RPS7, EVC2, RPL18, RAB3GAP1, ESRRA, IL4I1, NT5E, MED10, JADE1, CORO1C, RELA, HCCS, VGLL4, AKT3, NDEL1, ARF6, SLC7A5, GNL3, SLC43A3, AP1AR, ANKZF1, MYO1E, BET1, SLC22A23, SRSF5, RBM33, PLEKHM2, CD2AP, CREB3L1, GJB7, ZNF426, MLXIP, TPT1, RPL4, NDUFAF2, KCTD10, PRXL2C, SRA1, PTPN18, GPNMB, PLK2, NIPAL4, PSMD12, SF3B3, TGM2, PTGS2, ATP6V1B2, GET4, GCKR, SLC25A34, EP300, SEC24C, LMTK2, TBL2, ABHD5, ARHGAP45, CPA4, PPP1R15A, MREG, DEDD2, WRAP73, SLC38A2, FHOD1, TMEM86B, XPOT, GAPDH, RNF181, CCDC78, KLHL30, TTLL12, DDIT4, NRAS, CCL5, ARPC1A, RPS16, RSRP1, PDCD6IP, ABL2, EIF3B, KCMF1, SQSTM1, GSTO1, PSMD6, SH3BGRL3, SLC16A1, STEEP1, ZNF503, EHD2, ATXN3, BRD4, WDR87, FANCD2OS, SF3B5, GRID2IP, RIPOR1, AHR, CCNT1, CD300LB, ANG, NPIPB3, LGALS4, HCLS1, RFX8, LIN37, GRB10, CCL13, ATP6V1D, GRPEL2, CHD2, PPP2R3C, TMEM131L, RASSF7, TPI1, RASSF5, IL17A, MYB, IKBIP, NFKB1, SF3B1, PADI2, KLK14, FAM13A, LGALS3, ANGPTL4, OSBPL8, P4HA1, LTB4R, RBM18, POLR1F, USP15, CNOT7, RETREG2, RACK1, ZNF865, XBP1, HSD17B14, RPS8, PDK1, PLD4, PXDNL, ZNF768, ZW10, FAM50A, MAFK, ZNF804A, CKM, RALGAPB, TRIB1, ZNF830, ZNF699, SPNS1, SMAGP, PPP1R2B, NSRP1, ABCG8, TMF1, DMRT2, MRPL17, EPAS1, MCUB, TNFAIP3, NOTO, CLASRP, MXI1, BMP2, UPK1A, SINHCAF, IRX2, RTF2, BCL9L, SCNN1B, IDS, TRIM55, ULBP1, CLCF1, THBD, MSN, PXK, CDKAL1, ATXN1L, FNDC1, CFP, SERTAD1, ZNF581, SZRD1, TTC1, PTP4A1, CLDN4, EDRF1, CHMP1B, FGF5, ZNF524, GTSF1L, PDP1, USP31, IL32, CDON, GOLGA6A, NPEPPS, KLHL21, TPM3, SEC24A, BICD2, ANXA5, ILF3, CELSR1, ZNF557, CXCL2, BIRC3, HSPA6, PSMB1, SPMAP1, SH3RF1, FBL, TRMT112, ARRDC3, RAN, SLC28A1, C1orf52, DPY30, MRPL13, NLE1, GNPDA1, EMX2, FAM174C, KDM6B, IGFBP5, ADAM17, CRHR2, KCNA5, GEMIN7, AGPAT4, NRN1L, PARD6A, NPIPA1, YEATS2, IARS1, CPEB1, STMND1, DMBT1, FKBP4, HOXC5, ZNG1F, CLDN14, MTHFD2, SLC6A6, MRTFA, DDX55, OXSR1, CTNNBL1, RAPGEF1, BLZF1, ZNF525, TXNL1, CITED4, RPL12, H2BC5, AXIN1, SRRD, CCL20, RPL15, DLX1, RNF126, NFKBID, SDC4, DYNLT3, BACH1, HMGN4, MTUS2, GPR4, PLXNA1, CNN2, NOX4, ATP1B3, SLX9, AMDHD2, DDX21, PRKAB2, ZNF622, RBPJ, LATS1, ACSL4, ELAVL3, ACP1, MAP7D2, EMC9, CFAP251, KLHL18, ALDOA, HIVEP2, CFAP96, GREM2, YTHDF3, MAP3K7, SLC38A5, DOCK6, SURF2, GPAT3, EIF1, ACSL1, SFR1, CXCR4, S100A10, DDX41, MCHR1, NECAP1, RRS1, ATG14, COL6A3, JAML, RNF7, C14orf119, VIRMA, METTL26, BCAT2, RBM15B, THOC6, TREM1, APBB3, PPP1R15B, FOXD4L3, CCDC68, ELOC, POM121C, RNF185, SOCS7, ANKRD49, ZNF354A, PLOD2, TFRC, AUP1, HSPE1-MOB4, RGS9BP, AOX1, TOMM5, SNX25, SSRP1, ZSWIM4, TUBB, PYCARD, DDX18, HSPA9, MICAL2, TIMM44, TATDN1, RPS25, ZBTB46, SND1, TAS2R30, DRAP1, PLOD3, SPINT4, ZNF2, SPCS1, RAB11FIP5, AKR1B10, LYPD6B, POM121, TMEM214, TMEM92, TM4SF18, NECTIN4, MDN1, DNPEP, MMGT1, SIX5, ST13, POLH, S100G, SLC39A9, PTRH2, MYO9B, DYNLT2, COL23A1, RPL7L1, ZFC3H1, STC1, ALS2, C2orf69, CLTA, TCF20, STAB2, BBC3, CEL, POPDC3, SIGLEC5, U2AF1, RAB21, YWHAG, GRPEL1, UBN1, ZNF841, CMPK1, RPL35A, EMG1, IFT54, NSMCE3, AUH, AKAP9, BCL7B, PCYT1A, TMEM38B, TXN, DKK1, MPLKIP, ZNF501, AK4, MCEMP1, EIF4EBP1, TOP6BL, SPATA25, PGC, ZBTB40, SOCS4, POFUT4, GPR146, HMGB2, OSER1, BDKRB1, FUBP1, RPL31, ZNF281, VPS4B, TPST2, NRP2, CCDC85A, DAXX, NLRP6, KHDC4, RAVER1, BRD2, ITGA8, MAP1S, RPL35, PGF, SART1, SLTM, MBD2, SPRTN, CITED2, FAS, IMPDH1, SAP30, UBA6, MED19, PDS5A, ZRANB2, ZNF395, NPC2, ARPC1B, SUGT1, CD53, SLC35F4, SRL, RPTOR, TULP2, MRPL21, MME, AKIRIN2, ADGRG3, ARHGAP21, CLIC1, SLC35E1, MLIP, ARFGEF3, EFL1, TAF9, SPOCD1, CYSRT1, TENT5B, BDP1, CACYBP, RASA2, TMED5, DIPK2A, TLCD3A, SLC2A3, HOXC4, ATP2C2, UBAP2, PIH1D1, TMOD3, CCDC93, SLC35F5, ZPR1, SLC16A3, MTCL1, EHD1, FLACC1, TRIR, MAGIX, CYP3A4, IGHMBP2, ALDH1L2, LDHA, RSL24D1, KRT19, CTRB2, FFAR4, MEFV, SMG7, GRM7, ZBTB37, YBX1, CA2, PRKCI, TRPM1, INPP5K, CCR1, S100A2, ESYT2, BUB3, CD8A, GPBP1L1, ZNF529, RASAL2, NOP16, GMCL1, WDR75, NHLH1, TRIP12, RPS5, SLC25A36, NEUROD6, RPLP2, EIF3D, KARS1, SS18L2, NPAS2, VPS37C, SLC10A3, MMP7, ITPR1, MT1G, DDX31, ICAM5, NMT1, PER2, ZC3H15, NR1H4, CCNG2, OGA, MUC17, ZNF175, TOLLIP, CD163, LYSMD1, F10, DOK3, NPTN, IFRD1, RPL26L1, XRN1, MAB21L1, CHERP, GAD1, CERT1, CAMSAP1, ATF4, PKN1, SLU7, FUT1, EIF2S2, GOLGA3, TMEM184A, SNX12, AHRR, FHL2, POMZP3, PPP1R16B, TJP3, ELL, TWIST1, KCNN4, FAM220A, PLEKHD1, CABP1, NELL2, KDM5A, GNB1, PAM, CD33, TMEM200A, BCCIP, TGS1, HDAC9, INSL3, GBE1, BEST1, LBH, PIM2, UXT, PKM, ZNF419, SMAD7, CSTB, LAMTOR5, ZNF91, TIRAP, CNGB3, LY96, SHMT2, RPL37A, PLEKHM1, PGAM4, TOMM20, BCL7C, ARHGAP27, CWC25, MAX, PIEZO1, TAGLN, SMPDL3A, NOP56, LTN1, GALP, MYL12A, PLIN2, PGK1, CCL26, ANXA2, PPP3R1, ACIN1, AGFG1, SENP5, METTL22, DIAPH2, RELB, ZNF132, USP37, POU4F2, TUBB1, NUP58, EEF1G, ANKLE2, RAI1, AIFM2, LRIF1, IRAK1, ATG13, EGLN1, HNRNPH3, CCDC59, MSANTD3, CAMK2N1, TUBB2A, XPNPEP1, CFAP161, TOMM6, RPS15A, RPL26, BAG3, SMAD5, SLC30A5, CLDN6, RPL5, SIAH2, SLC9A1, MRGBP, NKAP, CNTD1, HIC2, LRFN2, KRT82, AARS1, RPL30, EIF4H, POLR2H, EPRS1, TRA2A, MAP1LC3B, FCHO2, PGAM1, DPH3, CSNK1G2, MORF4L2, EXOSC7, IRF4, RNF17, GAR1, CAV1, PPP1R14B, CEBPB, SLC23A3, ATXN2L, ELL2, C6, PRAM1, STXBP6, GPI, TUBB4B, BUD31, RPS13, CHGA, CLIC6, MAP4K5, EIF3M, SLC38A1, SEC61G, KIFC3, ANXA4, UFM1, TUBE1, PSD4, SCD, PATL1, BCL10, LTK, RRN3, ARF1, DYSF, ADIPOR1, KDM2B, ELF4, MRPL1, POLR3A, CDYL2, SLFN5, SEC23IP, STX4, CAPN15, AGAP6, RAB27A, YARS1, GFPT2, C1orf174, FBRSL1, KRT25, STC2, ZNF394, CPED1, PPME1, TMEM268, ITGA3, TCEAL9, STX5, ATOSB, TMEM132C, PGBD4, ZFP30, TFR2, CCN3, BLOC1S6, KY, WDR46, RGS2, ARFGEF2, CYP2S1, TMC8, P4HA2, FYRD1, TRIM52, ARHGAP10, RGS9, PSMA7, NKAIN1, SH3GLB1, SYT12, CTAGE6, CTSW, ODC1, RPL41, IL33R, AMPD3, MTDH, PIP4K2A, GRM8, PNRC2, STXBP1, XRCC1, CCT3, LOXL2, PPP1R13L, RPL7, SSR3, MYADM, SP140L, KLF7, CEBPA, SMS, RPS28, FBXW10B, DGUOK, USP44, GLIPR1, IFITM10, C1orf210, FAM168B, MRPS12, SNRPE, TMEM41A, PNP, PTDSS1, GRM3, BCL2L2-PABPN1, TYW5, SNCG, SMIM29, ENY2, SESN2, TARS1, RRAD, SUPV3L1, VDAC1, MYO1C, MRPL18, INSYN2A, STBD1, UNC5B, RPL37, GTF3C3, DCDC2, EDNRA, SIRT1, CTAGE4, RPS2, UGCG, ZP1, DUSP15, YOD1, ZNF350, AMD1, RAI14, RPS27, NETO1, FTL, ZNF136, KCNJ4, ZNRD2, NUP160, IL11, DVL3, SPSB1, ANO10, CNPPD1, ANKHD1, FLNC, AGAP1, IL1R2, PLEKHN1, TMEM121B, NEU1, CEACAM21, RPP21, CD68, TGFBI, RBM48, SARS2, MICA, APOF, PCMTD1, TRPC1, EXOSC5, ACRBP, MIMS1, GALR2, PLAUR, JARID2, PAQR3, VPS29, STXBP2, IMP4, PRRG3, ITPR3, SEC13, ATG12, SH2D5, BRIP1, FAM110B, OSTM1, CCDC83, ACVR1, GSK3B, CAV2, EREG, EPPK1, TAX1BP1, PLEKHO1, RIIAD1, TRIM29, IBSP, YME1L1, NPC1, CAPRIN2, LZTS2, EMC4, MMS19, PDHX, FAM110C, ATG2A, ZNF527, ALG9, PSG6, HK2, VIM, OAZ1, COX20, ADRM1, ATP8B3, JOSD1, PRPF38B, GABRD, PPP1R11, SH3BP4, CFDP1, KLHDC10, EMP3, SMIM15, SMARCB1, PNO1, ZNF598, CIART, SARNP, DDX47, PRSS53, PYGL, NGFR, ZNF433, NUP54, SEC31A, IL31RA, PIP4P1, NOP10, IER3, UBXN6, SLC25A26, ABCC1, STRN3, SCAF4, TRH, ATAD1, PRP4K, RPS10-NUDT3, LIAS, RNPS1, VPS37A, RASGEF1A, RPLP0, TFB2M, CD14, SLC7A6OS, MED7, TIGD3, CEP89, SCN5A, MPIG6B, SLC18A1, OCA2, PPP1R7, PPRC1, PRPF38A, ARHGEF39, LAT, CASS4, SOX9, GDF6, USP36, SCYL1, KIAA0930, NUP98, MFN1, RASSF3, TRIM16, OSCAR, MGAM, ATP6V1C1, RRAS, RNF44, RYBP, CWC22, ZNF160, STAB1, NXPH4, CFL2, EIF2A, SMAD2, DHX15, ERO1A, ARHGEF2, WDR74, TMEM74B, CCNI, CNOT3, CDK7, STAR, IGFBP2, FUT3, VPS18, KDM7A, HS3ST3B1, RPS6KA3, CDC37L1, MAP2K1, KDM4C, SLC51A, ZNF550, DLK2, RND3, TGFB1I1, FGFR1, EFCAB3, ICAM1, MYOT, PRPF39, SLC39A14, SBNO1, LSG1, QPCTL, NLRP9, MED15, MTMR7, CREBRF, TMSB10, FBXO36, INF2, NPRL3, MYRF, TRIB3, ARHGAP15, MRPL39, ZFP28, SRP72, RPL24, RIOK3, IPO4, RPS15, ZNF57, ZNF365, OGFR, PARP6, RPL9, ETS2, GUCY2C, PTPN22, RGS17, SLC5A5, SMG1, ZBTB2, MAFF, RPS20, INSIG2, CLEC2B, MYOF, COX17, ANKRD12, SGMS2, NT5C3A, ZNF808, ENO1, YJU2B, SLITRK6, UCP1, RALA, BNIP3, PELO, DPH2, JMJD6, MGAT2, CA9, ODR4, MYO1B, ZCCHC9, TGFBR3, PRPF19, SLC1A5, CRABP2, ZC3H12A, MYH8, PIM3, UTP20, AK2, SYT7, RPSA, WBP11, SLC7A9, YKT6, SS18L1, UBXN7, SERPINB8, BOD1, UBQLN1, SAP130, SLC26A5, KIF19, TUBA1C, FAM177A1, TAF7, ZNF239, RRAGC, SERPINE1, PICALM, MET, CGGBP1, RPS6KA2, CLMP, NT5C1B, ERVV-1, FLRT3, EHF, PERP, SLC15A4, COX7A2L, POLR1C, C19orf53, S100A6, BRIX1, FCHO1, LRRFIP1, HNRNPUL1, SLC25A21, RGS4, DRAM1, DOT1L, FHIP1B, RETN, ADAP1, MAPK8IP3, PPIL3, UTP6, KCTD9, TSACC, PSMD8, BCAR3, CA12, TRAF6, CSF1R, ZNF800, NDRG1, RCE1, VDAC2, TNNT1, ARF4, SLC25A38, ELOF1, MNMIP1, NKAPD1, GOLT1B, UBE2R2, GOLGA4, EIF4B, FRMD5, ETS1, RPS12, SERTAD2, BNIP3L, FOXP1, REL, LSM3, TMEM120B, ITGB3, SCIMP, SIT1, SLC75A1, CCDC116, HSP90AB1, NOL3, ZNF207, DCAF10, ARLN, SLA2, CCDC9, CLDN9, ATP7B, MMADHC, TCP1, RAPGEFL1, CFAP36, WDR54, SIKE1, RNF113A, WDR1, KCNQ5, NGDN, BCAS2, MT2A, LCA5L, PDGFC, TMEM156, NRN1, TRABD2A, TACR2, GNRH1, CAPN12, ZNF623, TNFAIP6, NUS1, APC2, TLE3, BAG5, RASEF, SLC6A8, LCORL, GAL3ST1, SLC7A1, FLCN, CSDE1, RPL7A, SRPRA, TSC1, KDM5C, FAF2, SF3B2, SLC22A13, AICDA, TLCD2, DDIT3, EMC3, NOAZFP, CKMT2, TPD52, TCIM, LTAP1, LEPR, TIPRL, ARSJ, VWA7, TCF21, MSH4, GTF2F1, JADE2, SPAG4, CALU, NFYA, TRIM38, NUDT21, RETREG1, RPL8, UPP1, SH3RF3, JRKL, TYW1, FTH1, ZNRF1, TM4SF1, LASP1, POLQ, CSTF2, KCNK13, ISG20, NR2E3, KRT2, LARP6, LHFPL2, TOPORS, PRAMEF2, SRXN1, RNMT, RGP1, RBP7, RAC2, UCN, EEF1A1, SCNN1G, STK10, ATP6V0D2, ZNF496, EIF1B, PRELID1, PGRMC2, GCLC, ANAPC2, RPS6, STX3, MYH9, ATP1B4, MGAT1, C15orf62, CCDC174, PTP4A2, SMIM26, SQLE, NOA1, ZFAND2A, BOK, LAMTOR3, SLN, FOLR3, OTUD5, TNFRSF12A, CCNG1, ARHGDIA, UPF2, ASB5, TMEM126A, LOX, ANPEP, GAL, INTS13, MOGAT1, ATP6V1G1, CYTH3, SPPL2B, BCL2A1, SLC52A1, LONP1, UGT2B11, ZNG1B, WDFY4, IK, TAF4B, IL4R, ESR2, SPRED3, TNIP1, PDCD10, RFPL2, CLDN15, AFF4, PLOD1, MIX23, TAF1D, KCNQ3, ATF1, EVC, RNF183, DVL1, UBE2I, VMP1, RAPH1, NR1H2, GNLY, PLP2, PPP1R18, ALDH8A1, PTPRN, RIOK1, TAF1A, FITM2, NPPC, KDELR2, NPFFR2, CEACAM19, CYSTM1, HRH2, CCT4, RPL23, INSIG1, ARL13B, COPS4, CEP250, EXOC3L2, ZNFX1, CFLAR, LPCAT1, ZNF770, TEK, UBE2K, SLC2A4RG, ZC2HC1A, FRMD6, EIF3G, PFKFB4, RPS24, DUSP4, KCNB1, RPL34, TSPYL2, ITGB1BP1, SAMTOR, OBSCN, ABLIM3, ZNF616, ZNF727, RPL36AL, ALKBH5, AP3S1, MRPS18C, SPNS2, SNIP1, RPL22, NRP1, SH3BP5, TP63, RPS21, ALPG, TNFRSF1B, EBF1, LIPT1, SYF2, ARSK, H2AC7, RPL10, FEM1C, P2RX7, PPP3CC, TMEM11, ZFAND3, TRAPPC5, ADM, HUS1, NTN5, RAB8B, GTF2E1, NOL7, CEBPZ, TMEM45A, PTPDC1, AXL, CWF19L2, PPP2R2A, TIMP1, FLT1, KIAA1143, BEND5, SOAT1, TSLP, ASNS, RPLP1, PCSK2, IGFBP3, GPRC5A, CIB1, RPL39, METTL16, BAG6, OLA1, RLF, SSBP1, CHORDC1, SLCO4A1, RPL18A, CSNK2A2, TPM1, ZCCHC2, ABCF1, ANKS4B, CAVIN1, GDNF, ARHGEF35, TCAF2, RPL11, ERC2, RPL36, LARP4B, CTDNEP1, TRIO, KLF4, GCC1, BACE2, DDHD2, ZNF101, OFD1, MTHFD1L, COMMD2, JSRP1, ZNF479, MARF1, CDC37, PLPP6, BCKDK, MROH1, PHAX, BMP8B, RNF38, RPS11, TREML4, VAT1, GRK5, ECE2, AKAP8, ZNF146, HOOK2, DENND3, TLN1, ZNF667, HAPSTR1, ZNF574, COPS8, H2BW2, RPS3, DNTTIP2, FGF7, EDEM1, ZFYVE28, VASP, DAPK3, NPB, POLR1G, NIBAN2, RGPD1, UMODL1, NOSTRIN, LZTFL1, ACTN3, IL2RG, GPER1, KLF11, RPL17, ZNF320, ISLR, METTL27, TPM4, BHLHE40, SPRY1, ATP6V0E1, ILF2, HSPA4, PLAC8L1, WNT2, PTH1R, FOSL1, ACTR3, POLE3, HSPH1, PDPK1, ACE2, ACBD3, RPS29, SLC22A5, DPCD, MOB1A, ALG2, CHAC1, SPSB3, LHCGR, CLCNKA, DPM1, USP34, RABGEF1, EIF3F, CARS1, NXPE1, CAPN2, ZNF284, UAP1, ZNF597, TMC5, CDHR3, ZNF791, EME1, RPS18, USP48, TMEM158, SLC1A4, IZUMO4, HEATR9, CHAF1B, ZNF470, RPL36A, NDUFAB1, RASGEF1B, KCNRG, TMED9, DPP4, MCTP2, EPG5, PTX3, KRT86, PHF1, TNPO1, EMD, ARL1, HIVEP3, CAST, SELENOS, C12orf56, UBE2E2, ATP7A, NABP1, TTC27, HMGA1, CERS5, CALD1, PPP1R2, PPP1R3C, THAP2, PABPC4, PPDPFL, SNX18, SYT1, RPF2, PAPOLA, SYDE1, ILRUN, DTWD1, EDARADD, IDH3B, NPR3, PNRC1, RPL29, NOM1, CNGB1, H4C4, COXFA4L2, CYLD, SIK1, RXRG, ESYT3, ASPRV1, FBRS, ENPP5, ZDHHC9, C3orf38, UTP4, MAFG, RPL19, C6orf141, WDR45B, TAS1R1, RAD23A, FURIN, MITD1, PCBP1, DDX39A, TEX15, PPY, HNRNPC, HERPUD1, KIF17, PIGH, CHPF2, FXR1, GALNTL6, ENO2, TRPM7, RPS4X, C10orf90, GTPBP2, USP32, LYAR, PMM2, MYCBP2, ZER1, RNH1, CHCHD3, GGN, AHSA1, FBLL1, RPS10, NFKBIA, DUSP5, CCT6A, ZCCHC8, CDK20, KIF2A, CLEC5A, IL16, UBE2B, NFKBIZ, FBLIM1, SLC25A23, EIF3E, TUFT1, PRDX4, EIF2S1, MEF2D, FAU, PAPSS2, NFKBIE, SLC30A1, ARCN1, RAB10, KRT10, CDKL3, SETD1A, RPS23, SLC19A2, IRF2BP1, NID2, EIF5, ANKRD37, STKLD1, PPP1R27, RBAK, ITIH1, MPP7, ACTN1, CCDC85B, RNF24, ABL1, CXCL3, MAP1LC3B2, OTULIN, MYC, MARCHF1, ELOVL7, NCS1
